Paper: PMC10839649
Source: Rummagene, which extracts columns of genes from supplementary tables. Genes are given as human symbols even where the study used another organism, and not in the table's order.

Column: main.nxml-Table_2-Formula; main.nxml-Table_7-Formula; main.nxml-Table_8-Formula
Genes (5): GPANK1 PRB3 C6orf47 CLIC1 BAG6
